Source: Rummagene, which extracts columns of genes from supplementary tables. Genes are given as human symbols even where the study used another organism, and not in the table's order.

Genes (14): SLC2A8 GABARAPL1 FADS2 CISD1 FH SLC1A5 IFNG TFAP2C BRD4 WIPI1 NRAS SLC2A12 DUOX1 MT1G
Column: Table_1.docx-0-IFNG; Table_3.docx-0-Symbol
Caption: t‐test (two‐tailed) was used for the comparison analyses. The primers used are listed in **Table S1**  Click here for additional data file

Paper: PMC9202593
